Paper: PMC2776015
Gene lists read by software from the paper's tables and supplementary files (Rummagene). Names were converted to human gene symbols, whatever the organism studied; row order is not kept.

Column: 1476-4598-8-91.nxml--Anti-tumorigenic_moleculesup-regulated_by_TUSC2
Caption: by TUSC2 in H2595 were up-regulated in clinical specimens of MPM and, vise versa, 2**4**  Differentially expressed genes common for TUSC2-expressing MPM cells and clinical tumor specimensRPS11HIST1H2AERGS4PTHLHHIST1H2BGCD24PSMB4LOXPPP1R15AHIST1H4HATF3SETHIST2H2BELOC284801TMEM158HIST2H2AA3FBXO32HIST1H3DSOX4FEM1BBCL2L11WSB1C1orf21MBNL1SELENBP1BTN3A1AFF4TMEM47SOD2SIDT2TMCC1EGR1ALDH6A1CCNG2CDC2L6RNASE4TNS1MLL5FOXN3ZEB1PCDH17CYP4F3C3ARID5B
Genes (21): RARRES1, EXT1, CCNG2, MCC, EGR1, APOL6, ABRAXAS1, BCL2L11, WFDC2, TNS1, SIDT2, NME5, FBXO4, FOXN3, SAMD9L, PLAAT4, ALDH6A1, SELENBP1, GAS1, KMT2E, WSB1

Column: 1476-4598-8-91.nxml--Pro-tumorigenic_moleculessuppressed_by_TUSC2
Genes (18): ATF3, SET, CD274, JUN, THBS1, ETS1, CD24, EFNB2, GPR87, LOX, CCN2, ELK4, PLAUR, B4GALT1, PLAU, SKIL, IL11, RGS4

Column: 1476-4598-8-91.nxml--Gene_ID
Genes (42): LOX, C3, EGR1, CCNG2, H3C4, H2BC21, PPP1R15A, H4C8, ALDH6A1, C1orf21, RNASE4, ARID5B, TMEM158, TNS1, PSMB4, FOXN3, TMCC1, ATF3, H2AC18, SOX4, RGS4, BTN3A1, KMT2E, CD24, AFF4, BCL2L11, PTHLH, FEM1B, PCDH17, TMEM47, WSB1, ZEB1, FBXO32, RPS11, SELENBP1, CYP4F3, MBNL1, SIDT2, CDK19, SOD2, SET, H2AC8
